Paper: PMC12591555
Source: Rummagene, which extracts columns of genes from supplementary tables. Genes are given as human symbols even where the study used another organism, and not in the table's order.

Column: po-9-e2500742.nxml-TABLE_3-Gene
Genes (31): MSH6 SMARCB1 PTCH1 POLE SMAD4 CHEK2 NF2 SMARCA4 PTEN FANCI BRCA2 BRCA1 RB1 RET PMS2 MSH2 PTPN11 NBN RAD51C TSC2 SLX4 FANCD2 TP53 IDH1 MLH1 TSC1 PALB2 ATM ALK NF1 EGFR

Column: po-9-e2500742.nxml-TABLE_A2-Hotspot_Genes_n_12
Genes (12): CDK4 EGFR PTPN11 CHEK2 ALK CBL GATA2 TERT SMAD4 RET IDH1 IDH2

Column: po-9-e2500742.nxml-TABLE_A2-Tumor_Suppressor_Genes_n_26
Genes (26): RAD51C PALB2 SMARCA4 BRCA2 RB1 NF1 POLE PTEN SMARCB1 FANCA FANCD2 MLH1 NF2 TSC2 MSH6 PTCH1 NBN MSH2 STK11 SLX4 TP53 TSC1 ATM BRCA1 PMS2 FANCI

Column: po-9-e2500742-s001.pdf-0-Gene
Genes (25): MLH1 MSH6 SLX4 TSC2 SMARCB1 NF1 PTPN11 BRCA1 SMARCA4 CHEK2 POLE TP53 NF2 RAD51C PTEN MSH2 NBN SMAD4 TSC1 PTCH1 PALB2 RB1 BRCA2 ALK ATM

Column: po-9-e2500742-s001.pdf-1-TP53
Genes (21): ATM FANCI PTEN BRCA2 TP53 MSH6 NF1 TSC1 PTPN11 ALK PTCH1 CHEK2 RET RB1 TSC2 FANCD2 NBN PALB2 POLE IDH1 EGFR

Column: po-9-e2500742-s001.pdf-2-MSH6
Genes (17): TP53 NF2 MSH2 SLX4 RB1 POLE PTEN PMS2 TSC2 NF1 IDH1 ALK BRCA2 PTPN11 TSC1 PTCH1 ATM
